Paper: PMC7040404
Source: Rummagene, which extracts columns of genes from supplementary tables. Genes are given as human symbols even where the study used another organism, and not in the table's order.

Column: ECAM2020-2869138.nxml--Related_transporters
Caption: various ion transporters and channels in parietal cells of oxyntic mucosa [14] (Figure 1; **Table 1**)  Expression, localization, and physiological and pathophysiological functions of ion transporters in the normal gastric epithelium and GCABCC7ApicalSLC9A1BasolateralKCNQ1SLC4A1
Genes (12): CFTR, CLCN2, CLIC6, KCNQ1, SLC12A2, SLC26A7, SLC4A1, SLC4A2, SLC4A4, SLC9A1, SLC9A2, SLC9A4
